Paper: PMC3562128
Gene lists read by software from the paper's tables and supplementary files (Rummagene). Names were converted to human gene symbols, whatever the organism studied; row order is not kept.

Column: v1.xml-Table_2-Isoform
Genes (11): HDAC1, HDAC10, HDAC11, HDAC2, HDAC3, HDAC4, HDAC5, HDAC6, HDAC7, HDAC8, HDAC9
